Source: Rummagene, which extracts columns of genes from supplementary tables. Genes are given as human symbols even where the study used another organism, and not in the table's order.

Genes (6): CXCR1, CXCR2, CXCR3, CXCR4, CXCR5, CXCR6
Column: v1.xml-Table_3-Unnamed_0

Genes (11): CXCL1, CXCL10, CXCL11, CXCL12, CXCL13, CXCL14, CXCL16, CXCL2, CXCL9, PF4, PPBP
Column: v1.xml-Table_3-Unnamed_1

Paper: PMC3038248
